Paper: PMC8423434 (part 3 of 3)
Gene lists read by software from the paper's tables and supplementary files (Rummagene). Names were converted to human gene symbols, whatever the organism studied; row order is not kept.

Column: mmc7.xlsx-SOX2_Primed-Genes_n_3042
Genes (1994): A2ML1 A4GALT AAGAB ABCB5 ABCC1 ABCC12 ABCC2 ABCC4 ABCC6 ABCD2 ABCG2 ABHD10 ABLIM2 ABTB3 ACOT8 ACOXL ACSL3 ACSL6 ACSM6 ACTBL2 ACTR3B ACVR1 ACVR2A ADA2 ADAM2 ADAM28 ADAM32 ADAMTS1 ADAMTS10 ADAMTS16 ADAMTS20 ADAMTS8 ADAT2 ADCY5 ADCY8 ADCYAP1 ADGB ADGRB3 ADGRF5 ADGRG2 ADGRG7 ADGRL2 ADRA1A ADRA2A ADRA2C AFAP1L2 AFF1 AFF2 AFF3 AGK AGO1 AGPAT3 AGPAT4 AGTPBP1 AHCYL2 AJAP1 AK4 AKAIN1 AKAP10 AKAP13 AKAP3 AKAP6 AKAP7 AKIRIN1 AKR1C1 ALDH1A2 ALDH1A3 ALDH7A1 ALG10 ALKAL1 ALS2 AMBRA1 ANAPC10 ANGPT1 ANK2 ANKRD1 ANKRD30A ANKRD30BL ANKRD40 ANKRD50 ANKRD6 ANKS1B ANKS3 ANO5 ANO6 ANOS1 ANXA1 ANXA10 ANXA5 AP1S2 AP2A1 AP2A2 AP3B1 AP3M2 APBB2 APH1B APLNR APOBEC3D APOBEC3F APP AQP4 AR ARAP3 ARB2A ARFGEF1 ARG1 ARHGAP15 ARHGAP22 ARHGAP32 ARHGAP42 ARHGAP6 ARHGEF12 ARHGEF35 ARHGEF38 ARHGEF5 ARID1A ARID1B ARID2 ARIH1 ARL16 ARL4A ARL6 ARMC3 ARMCX2 ARRDC3 ARSF ARSG ARSL ASAP1 ASAP2 ASB7 ASGR2 ASIC2 ASIC5 ASIP ASPNAT ASXL3 ATE1 ATL2 ATOH1 ATOSA ATP1A4 ATP6AP2 ATP6V1A ATP6V1C1 ATP6V1H ATP8A2 ATP8B4 ATP9A ATPSCKMT ATRX ATXN7L1 ATXN7L3B AUTS2 AXIN2 AZIN1 B3GNT2 B3GNT7 BAG3 BAGE4 BANP BARHL2 BASP1 BCAN BCAR3 BCKDHB BCL11A BCL2L11 BCL2L14 BCOR BDH1 BDNF BEND3 BICD1 BIN2 BIRC3 BLZF1 BMP2 BMP4 BMP5 BMP6 BMPER BMPR1B BMS1 BNC2 BORA BRI3 BRINP1 BRINP2 BRINP3 BRWD3 BTAF1 BTBD10 BTBD2 BTG2 BTG3 BTLA BTNL3 BUB1 BUB1B BUB3 C10orf105 C11orf87 C13orf42 C14orf132 C16orf82 C18orf54 C1GALT1 C1orf105 C1orf141 C1orf159 C1orf21 C1orf87 C1orf94 C7orf25 C7orf33 C7orf57 C8B C9orf85 CA10 CAAP1 CACHD1 CACNA1E CACNA2D1 CACNG3 CADM2 CADPS CALB2 CALCR CALML5 CALN1 CAMK1G CAMKMT CANT1 CAPN13 CAPN3 CAPZA2 CARHSP1 CARMIL1 CARTPT CASK CAV1 CAV3 CAVIN4 CBFA2T2 CBLL2 CBY2 CCDC102B CCDC112 CCDC117 CCDC148 CCDC167 CCDC169 CCDC170 CCDC33 CCDC6 CCDC8 CCDC88A CCDC9 CCN2 CCNH CCSER2 CCT2 CCT6B CCZ1B CD180 CD200 CD2AP CD36 CD44 CD69 CD82 CD99L2 CDC123 CDC14B CDC14C CDC25A CDC42EP3 CDC45 CDCA2 CDH18 CDH2 CDH4 CDH7 CDH8 CDH9 CDIN1 CDK14 CDK17 CDK20 CDK5RAP1 CDK6 CDKAL1 CDKL4 CDKN3 CDON CDX1 CDX2 CDYL CEBPD CELF3 CELF4 CEMIP2 CENPF CENPO CENPW CEP68 CER1 CERS6 CFAP20DC CFAP299 CFAP90 CFHR4 CHAF1A CHD6 CHD9 CHEK2 CHIC1 CHMP7 CHN1 CHP2 CHRM3 CHST1 CHSY1 CHSY3 CIMAP3 CINP CISD2 CLCN5 CLDN18 CLDN23 CLDN34 CLDN9 CLEC3A CLEC5A CLIC5 CLINT1 CLRN1 CLSTN2 CLVS2 CMBL CNBD1 CNGA3 CNKSR2 CNKSR3 CNNM1 CNPY1 CNTN3 CNTN5 CNTN6 CNTNAP5 COA1 COBL COG7 COL17A1 COL22A1 COL2A1 COL4A6 COL6A2 COLEC12 COLGALT1 COLGALT2 COP1 COX20 COX7A1 CP CPA2 CPA6 CPAP CPEB2 CPEB4 CPNE4 CPNE5 CPO CPQ CPXCR1 CR1L CRB1 CREB1 CRHR1 CRIPTO CRLF2 CRTAM CRX CRYBG3 CRYGN CSF3R CSMD3 CSRNP3 CSRP2 CST1 CSTF2T CT47B1 CTAGE9 CTNNA2 CTNNA3 CTNNB1 CTNND1 CTNND2 CTTNBP2 CWC22 CWH43 CXXC4 CXorf58 CYB561 CYLC2 CYP1A1 CYP27A1 CYP2C18 CYP2S1 CYP46A1 CYP4X1 DAAM1 DAB2IP DACH1 DACH2 DACT1 DACT2 DAGLB DAOA DAP DAPK1 DBX1 DCAF8L1 DCC DCD DCHS2 DCN DDAH1 DDR2 DDX17 DDX18 DDX3X DDX43 DDX46 DEFB110 DEFB112 DEFB114 DEFB4A DEFB4B DENND11 DENND1A DENND1B DENND2B DGAT2L6 DGKH DGKI DGLUCY DHRS7B DHX8 DICER1 DIDO1 DIPK2A DLD DLEC1 DLGAP1 DLGAP4 DMAC1 DMD DMRT1 DNAAF6 DNAH14 DNAJB6 DNAJC1 DNAJC25 DNMBP DNMT3A DNMT3B DNTT DOCK1 DOCK10 DOCK3 DOCK5 DOCK8 DOK5 DPH6 DPP10 DPPA2 DPPA4 DPPA5 DPY19L1 DPYSL2 DPYSL3 DPYSL5 DRAM1 DSC3 DSCAM DSEL DST DTNA DTNB DUSP10 DUSP29 DUSP6 DUT DYM DYNC1H1 DYNC1LI1 DYNLRB2 DYRK1A DYSF E2F7 EBF1 EBF2 ECE1 EDA EDDM3B EDIL3 EEF1A1 EEPD1 EFHB EFHD2 EFNA5 EFNB2 EFTUD2 EGR2 EHMT1 EID3 EIF1B EIF4B ELAPOR1 ELAVL2 ELAVL3 ELF2 ELMO1 ELP1 EMB EMILIN2 EML1 EMP1 EMSY ENOX1 ENPEP ENSA ENTREP2 EOGT EOMES EPAS1 EPC2 EPDR1 EPG5 EPHA2 EPHA3 EPHA4 EPHA7 EPHB1 EPHB6 EQTN ERI1 ERICH2 ERO1A ESR1 ESRP1 ESRRG ESX1 ETF1 ETS1 ETS2 ETV1 ETV6 EVL EXD2 EXOC6 EXOC6B EXOSC9 EXT1 EYA1 EYA4 F11 F13A1 FAAH2 FADD FAF1 FAM107B FAM110B FAM111B FAM120B FAM124A FAM124B FAM133A FAM133B FAM163A FAM174B FAM180A FAM184A FAM187B FAM204A FAM222A FAM222B FAM227A FAM227B FAM47A FAM47C FAM78B FAM81B FAM9C FANK1 FAR1 FAR2 FAT1 FAT3 FAT4 FBP1 FBRS FBXL17 FBXO32 FBXO33 FBXO38 FBXO5 FBXW11 FCHSD2 FCN1 FEZF1 FEZF2 FGD3 FGD4 FGF1 FGF13 FGF16 FGF2 FGF7 FGFBP2 FGFR1 FHDC1 FHIP1A FHIT FILIP1L FLAD1 FLT3 FMN1 FNDC3A FNDC3B FNIP2 FOXD1 FOXE1 FOXI3 FOXK1 FOXN3 FOXO1 FOXP1 FOXP2 FOXQ1 FRG1 FRG2 FRMD3 FRMD4B FRMPD3 FRMPD4 FSCB FST FSTL5 FTO FURIN FUT9 FUZ FZD1 FZD10 FZD2 FZD5 FZD7 FZD8 FZD9 G2E3 GABBR2 GABRB3 GABRQ GABRR2 GAD1 GAD2 GALK2 GALNT17 GALNT2 GALNT3 GALNT5 GALNT7 GAP43 GAPVD1 GAREM1 GAS1 GASK1B GAST GATA6 GATB GBA3 GBX2 GC GCA GCFC2 GCG GCNT1 GCNT2 GCSAM GDAP1 GDF10 GDF11 GFPT1 GFRA1 GFRAL GGACT GHITM GHRH GHSR GIMAP5 GINS1 GJA1 GJA5 GJA8 GLDC GLI2 GLI3 GLRB GLRX5 GLS GLYATL1 GMCL2 GNAI1 GNAI2 GNAI3 GNB1L GNPDA2 GOLGA4 GOLGA6A GOLGA6B GOLGA6C GOLGA6D GOLGA6L2 GORASP2 GPAM GPAT3 GPATCH8 GPC4 GPD2 GPM6A GPR174 GPR19 GPR21 GPR26 GPR52 GPR68 GPR85 GPRASP3 GPRC5B GPSM3 GRAMD2B GRB14 GREB1L GRHL3 GRHPR GRIA1 GRID1 GRID2 GRIK2 GRIK4 GRIN2A GRIP1 GRK3 GRM3 GRPR GRSF1 GSAP GSDME GSN GSTA3 GSX2 GTF2I GUCY2F GYPC H1-7 H3-3B HABP2 HACE1 HAS2 HAS3 HBG2 HDAC8 HDAC9 HECTD1 HELZ HERPUD2 HES5 HESX1 HHAT HHIPL1 HHLA1 HIKESHI HIVEP2 HIVEP3 HMCN1 HMGB1 HMGCR HMGN1 HMGN5 HNF4G HNRNPU HOOK3 HOPX HOXA2 HOXB1 HOXD12 HPCAL4 HPRT1 HPS3 HPSE HS3ST2 HS3ST4 HS3ST5 HSD17B4 HTR1F HTR2A HTR2C HYDIN IBTK ICE1 ICOS ID3 IER2 IFITM3 IFNGR1 IFRD1 IGF1 IGF2BP2 IGLON5 IL15 IL17RD IL1R2 IL1RAP IL1RAPL1 IL22RA1 IL22RA2 IL34 IL7R IMMP2L IMPA1 IMPG1 ING2 INHBA INO80C INO80D INPP4B INSC INSIG1 INSL5 INSM1 INTS12 INTU INVS IPCEF1 IPMK IQGAP2 IQUB IRAK1BP1 IRS1 IRS4 IRX1 IRX6 ISL2 ISOC2 ITIH5 ITLN2 ITPR2 ITPRID1 ITPRIP JADE1 JARID2 JMJD1C KANK1 KAT6B KAT7 KBTBD8 KCMF1 KCNA3 KCNA4 KCNB2 KCND2 KCNH5 KCNH7 KCNH8 KCNIP4 KCNJ1 KCNJ2 KCNJ3 KCNJ6 KCNMB4 KCNN2 KCTD10 KCTD16 KCTD3 KDM2A KDM2B KDM4A KHDRBS3 KIAA0513 KIAA1586 KIAA1958 KIF16B KIF21A KIF2A KIF5C KIF6 KIFBP KLF13 KLF4 KLF5 KLF7 KLHL14 KLHL29 KLHL31 KLHL4 KLHL7 KLK12 KMT2A KMT2B KMT2C KMT5A KRR1 KRT6A KRTAP19-8 KRTDAP KSR2 L3MBTL3 LAMA2 LAMB1 LAMB4 LANCL3 LARGE1 LARP1 LBP LBR LCORL LDB2 LEFTY1 LEFTY2 LEMD2 LHFPL1 LHFPL2 LHFPL6 LHX8 LIMCH1 LIN28B LINGO1 LINGO2 LITAF LMAN1 LMNB1 LMO3 LMOD2 LMX1A LMX1B LNPEP LNPK LOC389831 LONRF3 LOXHD1 LRATD2 LRFN2 LRFN5 LRIG1 LRIG3 LRMDA LRP1B LRP2BP LRRC15 LRRC17 LRRC41 LRRC4C LRRC7 LRRFIP1 LRRIQ3 LRRN1 LRRN2 LRRN3 LRRTM1 LRRTM3 LTBR LUZP4 LY75-CD302 LYRM2 LYRM4 LYRM9 LYZL1 MAB21L2 MACROD2 MACROH2A1 MAD2L1 MAF MAGEB17 MAGEB2 MAGEC2 MAGED2 MALRD1 MALSU1 MAN2A1 MAOA MAP1LC3C MAP2 MAP2K4 MAP3K1 MAP3K4 MAP3K7 MAP4K3 MAP4K4 MAPK10 MAPK8IP3 MARCKS MBL2 MBNL2 MBNL3 MBP MC2R MC4R MCC MCFD2 MCHR2 MCM8 MCUR1 MDGA2 MED12 MED13L MED27 MEF2A MEF2D MEIS3 MEP1B MESD MEX3C MFHAS1 MGAT4C MGAT5 MGMT MGST1 MINAR2 MIS18BP1 MMD MMP16 MMUT MN1 MOBP MORC3 MPC1 MPHOSPH6 MPLKIP MPPED2 MRAP MRAP2 MRC2 MRGPRX1 MRGPRX2 MROH9 MRPL19 MRPL20 MRPL42 MRPL47 MRPS30 MRPS5 MS4A6A MSANTD4 MSGN1 MSI1 MSR1 MTAP MTF2 MTHFD1L MTM1 MTMR2 MTMR8 MTNR1B MTTP MTX2 MUC15 MUC4 MXI1 MYBPH MYH9 MYO1E MYO3A MYO5C MYOZ2 MYRFL MYT1L NAA20 NAALADL2 NAB1 NAGA NAGK NALCN NAMPT NANOG NAP1L3 NARS2 NAV2 NAV3 NBEA NBPF1 NBPF15 NCALD NCAM2 NCAPG NCK2 NCOA3 NCOR2 NDP NDST4 NDUFA9 NDUFB4 NDUFS4 NDUFS5 NDUFV2 NECTIN1 NEDD1 NEGR1 NEK10 NEK11 NELL1 NELL2 NES NFASC NFE2L1 NFE2L3 NFIB NFIX NFKB2 NFYC NIBAN1 NID2 NIPA2 NKAIN1 NKAIN2 NLGN1 NLRP12 NLRP2B NMBR NMNAT1 NMNAT2 NMNAT3 NMUR2 NOBOX NOL4L NOL9 NOS1AP NOTCH2 NOVA1 NOX4 NPAS3 NPBWR1 NPHS2 NPIPA7 NPY NR1I2 NR2F2 NR5A2 NR6A1 NRARP NRBF2 NRF1 NRG1 NRIP1 NRP1 NRP2 NRXN1 NSA2 NSFL1C NSMAF NT5C2 NTMT2 NTN1 NTRK2 NTRK3 NUAK1 NUCKS1 NUDCD1 NUDT12 NUFIP1 NUP35 NXN NXPH1 NYAP2 OBI1 OCA2 OCSTAMP OFD1 OGDHL OGN OLFM3 OLFML3 OLIG3 ONECUT1 ONECUT2 OPALIN OPCML OPRK1 OPRM1 OPTC OR10G3 OR13G1 OR13H1 OR56B4 OR5AR1 OR5AS1 OR5H6 OR5K3 OR6A2 OR6C75 OR9K2 OSBPL2 OSBPL6 OSBPL8 OSTM1 OTOGL OTUD4 OTX2 P2RY1 PABIR1 PABPC1 PABPC4L PACSIN2 PAG1 PAGE1 PAIP2B PAK1 PAPSS2 PARD3 PARP1 PARP11 PARP16 PAWR PAX7 PBOV1 PBX3 PBX4 PCCA PCDH1 PCDH10 PCDH11X PCDH7 PCDH8 PCDH9 PCDHAC2 PCDHGC3 PCLO PCOLCE2 PCSK9 PCTP PDCL3 PDE1A PDE1B PDE3A PDE4B PDGFRA PDHA1 PDZRN4 PEAK1 PEBP1 PEPD PER2 PEX5L PFKP PGBD5 PGCKA1 PGM1 PHACTR2 PHC1 PHF14 PHF3 PHF5A PHIP PHLDA1 PHTF2 PIAS2 PID1 PIEZO2 PIGBOS1 PIK3C2G PIK3CG PIK3R3 PIM1 PIM2 PIM3 PIP5K1C PIPOX PIRT PITPNM2 PITPNM3 PJA1 PKIA PKP2 PLA2R1 PLAAT1 PLAAT5 PLAC8L1 PLAGL1 PLAU PLCB4 PLCH1 PLCL1 PLD1 PLD5 PLEKHG3 PLEKHG4B PLEKHG5 PLEKHG6 PLEKHM3 PLG PLK2 PLOD2 PLPP2 PLPP3 PLS3 PLXNA2 PLXNC1 PMAIP1 PMEPA1 PNLIPRP3 PNN PNRC1 POF1B POLI POLR3B POM121L12 POP1 POU2F1 POU3F2 POU5F1 PPARGC1A PPARGC1B PPAT PPBP PPEF2 PPIAL4D PPIAL4E PPM1B PPP1R12A PPP1R12B PPP1R14C PPP1R16A PPP1R17 PPP1R1B PPP1R2B PPP1R2C PPP2R2A PPP2R2B PPP3CC PQBP1 PRAC1 PRDM1 PRDM14 PRDM5 PRDM9 PRDX4 PREX1 PREX2 PRICKLE1 PRIMA1 PRKAG2 PRKAR2A PRKCA PRKRIP1 PRMT2 PRMT6 PRNP PROK2 PRPS1 PRPS2 PRR16 PRR20C PRRC1 PRRC2B PRRC2C PRSS12 PRSS48 PRUNE2 PSAT1 PSD3 PSD4 PSMB1 PSMD9 PSME4 PSORS1C2 PTCHD1 PTCHD4 PTER PTGER4 PTGFRN PTMA PTPDC1 PTPN14 PTPRD PTPRG PTPRQ PTPRZ1 PTRHD1 PTX3 PUM2 PURG PXDN PXDNL PYDC2 PZP RAB27B RAB28 RAB3C RAD51AP2 RAG2 RAI14 RALBP1 RALGAPA2 RAMP3 RAPGEF1 RAPGEF2 RASAL2 RASEF RASGEF1B RASGRF2 RASL11B RASSF9 RBBP6 RBFOX1 RBFOX2 RBM20 RBM26 RBM3 RBM43 RBMS3 RCC2 RCN1 RECK REPS1 RERE RESF1 REST REXO2 RFX3 RFX4 RGMA RGMB RGPD1 RGS1 RGS20 RGS6 RGS8 RGSL1 RHBDD1 RHBDD2 RHBDL3 RHO RHOB RHOU RIC1 RIC8B RIMS1 RIMS2 RIOK1 RIPK1 RIT2 RMND5B RNASET2 RND3 RNF112 RNF130 RNF144B RNF152 RNF175 RNF20 RNF212B RNF220 RNF32 RNGTT RNLS ROBO1 ROR1 ROR2 RORA RPA3 RPA4 RPGRIP1 RPH3A RPL10L RPRM RPS6KA3 RPS6KA5 RPS6KC1 RRAGC RRAS2 RRM2 RRM2B RSF1 RSL24D1 RSU1 RTBDN RTL3 RTN4IP1 RTP1 RTP4 RTTN RUNX1 RUNX1T1 RXFP2 RYBP S100G SACK1B SACS SAE1 SAG SALL1 SALL3 SALL4 SAMD4A SAMD5 SAMHD1 SASH1 SCAMP1 SCARB1 SCGB3A2 SCHIP1 SCN5A SDCBP SDK1 SEC22B SEC61G SEC63 SELENOF SEMA3A SEMA3C SEMA3E SEMA4D SEMA6A SEMA6D SENP8 SEPHS1 SEPSECS SERBP1 SERF1A SERINC5 SERPINB9 SERTM2 SESN3 SETD5 SF3B1 SF3B5 SFRP2 SFXN1 SGCD SGK1 SGK3 SGMS2 SGO1 SH2B3 SH2D1A SH2D4B SH3PXD2B SH3RF3 SH3YL1 SHANK2 SHB SHCBP1L SHISA2 SHISA6 SHISA9 SHROOM2 SIAH2 SINHCAF SIPA1L1 SIPA1L2 SKAP2 SKI SKOR1 SLA2 SLAMF1 SLAMF6 SLC15A1 SLC15A2 SLC16A7 SLC16A9 SLC22A11 SLC22A16 SLC24A2 SLC2A1 SLC2A12 SLC2A14 SLC35B3 SLC35C1 SLC35D3 SLC35D4 SLC35F1 SLC35F3 SLC35G1 SLC38A4 SLC38A6 SLC39A8 SLC3A1 SLC45A1 SLC46A1 SLC46A2 SLC4A3 SLC5A12 SLC5A9 SLC60A2 SLC6A15 SLC6A6 SLC7A11 SLC7A14 SLC7A5 SLC7A7 SLC8A1 SLC9A4 SLC9A8 SLCO1A2 SLCO1B3 SLCO3A1 SLCO5A1 SLIT2 SLITRK1 SLITRK2 SLITRK5 SLMAP SLTM SMAD7 SMARCA1 SMARCA2 SMC6 SMG6 SMIM10L2A SMIM15 SMIM21 SMIM31 SMIM43 SMLR1 SMN1 SMN2 SMPDL3A SMPX SMURF1 SMYD2 SNAI2 SNAPC3 SNCG SNN SNRPN SNX13 SNX16 SNX29 SNX9 SOCS2 SOD3 SORBS2 SORCS1 SORCS3 SORL1 SOS1 SOX1 SOX11 SOX14 SOX2 SOX3 SOX5 SOX6 SOX9 SP3 SP4 SP5 SPANXN1 SPANXN2 SPANXN4 SPATA16 SPATA45 SPATA7 SPATS2L SPCS3 SPDL1 SPEN SPIN2A SPIN4 SPINK2 SPIRE1 SPMIP3 SPOCK3 SPP1 SPRED2 SPRY1 SPRY2 SPRY3 SPRY4 SPSB4 SRP19 SRRM4 SRSF4 SSB SSTR1 ST6GALNAC2 ST6GALNAC5 STAC3 STAG1 STAG2 STAM STEAP4 STIM2 STK24 STK38L STMN1 STPG2 STRN STS STX2 STXBP6 SUCO SUFU SULF2 SULT1C4 SUMF1 SUMO1 SUSD1 SUV39H2 SWAP70 SWT1 SYCP2 SYNDIG1 SYNE2 SYNJ2 SYNPO2 SYNPR SYT1 SYT10 SYT12 SYT14 SYT4 SYTL3 TACC2 TACR3 TAF3 TAFA2 TANC1 TARS1 TARS2 TAS2R1 TBC1D17 TBC1D2 TBC1D21 TBC1D23 TBC1D32 TBC1D5 TBC1D9 TBX18 TBX22 TBX3 TCEAL3 TCERG1L TCF21 TCF4 TCF7L1 TCIM TCL1B TCP11 TDRD5 TEKT3 TENM2 TENM3 TENM4 TENT5A TENT5B TERF1 TESPA1 TET3 TEX13A TEX13C TEX44 TFDP2 TFDP3 TFG TFPI TGFA TGFBR2 TGIF2LX THAP2 THAP5 THBS1 THSD7B THY1 TIAM2 TIMCC TIMP4 TINAG TKT TLE1 TLK1 TLL2 TLR5 TM4SF18 TMC1 TMEFF2 TMEM100 TMEM114 TMEM117 TMEM132D TMEM135 TMEM141 TMEM144 TMEM161B TMEM170B TMEM18 TMEM200C TMEM225 TMEM255A TMEM260 TMEM273 TMEM47 TMEM72 TMPRSS11E TMPRSS5 TMTC1 TMTC2 TMTC3 TMX3 TNC TNFRSF19 TNFRSF21 TNIP1 TNNI3K TNR TNRC18 TNS3 TOMM7 TOX TP53BP1 TP53TG3 TPBG TPCN2 TPK1 TPTE TRABD2A TRAF4 TRAK1 TRAPPC9 TREH TRHDE TRIM2 TRIM26 TRIM36 TRIM42 TRIM56 TRIM71 TRIP4 TRPC5 TRPC7 TRPM3 TRPS1 TSEN15 TSLIG1 TSN TSPAN13 TSPAN18 TSPAN19 TSPAN8 TTBK2 TTC29 TTC39B TTYH1 TUBB TUBB2A TULP4 TUNAR TUT7 TWSG1 TXLNB TYR TYRP1 UBE2D2 UBE2G1 UBE2K UBE2NL UBE2Q2 UBE2V1 UBE3A UBIAD1 UBP1 UBTD2 UGP2 UGT8 UMPS UNC5D UNC93A URM1 USP15 USP25 USP28 USP37 USP48 USP7 UST UTF1 UTRN VAPB VASH2 VASN VAT1L VCAN VCPKMT VCX VCX3A VDAC1 VENTX VGLL4 VIT VOPP1 VPS13A VPS13C VPS37B VPS50 VRK2 VSNL1 VWC2 VWDE WAPL WASF1 WASF3 WBP1L WDFY1 WDFY3 WDPCP WDR27 WDR36 WDR49 WDR72 WDR75 WEE1 WFDC3 WFDC8 WIPF3 WNT3 WNT5B WSCD1 WWTR1 XCL1 XIAP XKR4 XPO1 XYLT1 YAP1 YIPF5 YIPF6 YLPM1 ZBED11 ZBTB20 ZBTB38 ZBTB47 ZBTB8B ZC3HAV1L ZCCHC13 ZCCHC7 ZDBF2 ZDHHC14 ZDHHC15 ZDHHC21 ZFAND3 ZFP64 ZFPM2 ZFYVE1 ZHX2 ZIC3 ZIC4 ZMYM4 ZMYND8 ZNF160 ZNF267 ZNF296 ZNF304 ZNF322 ZNF343 ZNF365 ZNF385B ZNF397 ZNF423 ZNF462 ZNF483 ZNF518B ZNF521 ZNF532 ZNF600 ZNF608 ZNF648 ZNF665 ZNF7 ZNF716 ZNF717 ZNF718 ZNF770 ZNF775 ZNF804B ZNF827 ZNRF4 ZPLD1 ZRSR2 ZSCAN2 ZSCAN9 ZSWIM7 ZYG11A

Column: mmc3.xlsx-DEGs-Diffrentially_Expressed_Genes
Caption: KLF4, STELLA (DPPA3), DPPA5, DNMT3L, KHDC1L, and ARGFX (Figures 3C and S3A; Tables S1, **S2**)  Table S2. Differentially expressed genes between naive and primed samples (fold change > 2, adjusted p value < 0.1) in dataset 1, along with normalized counts of all genes, related to Figure 3
Genes (2393): A4GALT A4GNT AADAC AADACL2 ABCA13 ABCB1 ABCB5 ABCC12 ABCC2 ABCC3 ABCC4 ABRA ACAN ACE ACE2 ACKR3 ACOT4 ACOX2 ACOX3 ACOXL ACP5 ACR ACSL1 ACSL5 ACSM1 ACSM4 ACSS2 ACTA1 ACTA2 ACTC1 ACTL8 ACVRL1 ADA2 ADAD1 ADAD2 ADAM18 ADAM19 ADAM28 ADAMTS1 ADAMTS10 ADAMTS14 ADAMTS19 ADAMTS5 ADAMTS6 ADAMTS9 ADAMTSL2 ADAT3 ADCY2 ADCY6 ADCY7 ADCY8 ADCYAP1 ADGRA2 ADGRD1 ADGRF4 ADGRG1 ADGRG2 ADGRG7 ADGRL4 ADM ADRA2C ADRB2 AFAP1L2 AFP AGAP5 AGBL1 AGT AGTR2 AHNAK AICDA AIPL1 AJAP1 AKNAD1 AKR1B15 AKR1C1 AKR1C3 ALCAM ALDH1A3 ALDOA ALOX5AP ALPG ALPK2 ALPK3 ALPP AMBP AMHR2 AMIGO2 AMOTL1 AMOTL2 ANG ANGPT2 ANGPTL2 ANHX ANKDD1B ANKFN1 ANKMY2 ANKRD1 ANKRD18B ANKRD2 ANKRD33B ANKRD45 ANKRD6 ANKRD62 ANKRD7 ANKS1B ANO2 ANO3 ANOS1 ANTXR2 ANXA1 ANXA8 AOAH AOC3 AP1S2 APBB2 APCDD1 APH1B APLN APLNR APOA1 APOA2 APOA4 APOBEC3A APOBEC3H APOBR APOD APOL1 APOL4 AQP1 AQP4 ARAP2 ARC ARGFX ARHGAP28 ARHGAP29 ARHGAP33 ARHGAP40 ARHGEF28 ARHGEF40 ARHGEF6 ARL11 ARL4D ARL5B ARL5C ARRDC2 ARRDC4 ARSJ ARX ASB5 ASCL1 ASCL2 ASIC3 ASMT ASPA ASRGL1 ATAD3B ATAD3C ATF5 ATG101 ATG3 ATG9B ATOH1 ATP10A ATP10B ATP11B ATP13A4 ATP1A3 ATP1B2 ATP2C2 ATP5F1D ATP6V0A4 ATP6V1B1 AURKAIP1 AXL B3GNT5 B4GALNT2 BAALC BAIAP2L2 BARX2 BATF3 BCAT2 BCHE BCL3 BCO1 BCO2 BDKRB2 BECN2 BFSP2 BGN BHLHA9 BHLHE23 BHLHE41 BHMT BICC1 BICD1 BIK BIN2 BLOC1S3 BMP1 BMP10 BMP2 BMP5 BMP6 BMPER BMPR1B BNC1 BOLA2B BPIFA1 BPIFA2 BPIFB4 BRDT BST2 BTBD17 BTK BTLA BTNL3 C10orf120 C10orf67 C10orf90 C10orf95 C11orf96 C11orf98 C12orf71 C13orf46 C16orf54 C16orf78 C17orf107 C17orf67 C19orf84 C1QL2 C1QTNF4 C1QTNF9 C1QTNF9B C2 C22orf31 C22orf42 C2CD4B C2CD4C C4orf50 C5 C5orf46 C6orf132 C7 C7orf57 CA1 CA13 CA6 CA8 CABP7 CACNA1B CACNA1C CACNA1E CACNA1G CACNA1I CACNA2D2 CACNG2 CACNG3 CACNG6 CACNG8 CADM1 CALCR CALCRL CALD1 CALHM4 CALY CAMK2D CAMKV CAMP CAPN13 CAPN14 CAPN2 CAPN6 CAPS2 CATSPER3 CATSPERD CAV1 CAV2 CBFA2T2 CBFA2T3 CBR3 CBX4 CCDC116 CCDC124 CCDC141 CCDC184 CCDC190 CCDC194 CCDC69 CCDC73 CCDC81 CCER2 CCK CCKBR CCL28 CCN1 CCN2 CCN4 CCNA1 CCND2 CCNE2 CCNI2 CCNO CCNP CCR1 CCR4 CCR8 CD177 CD19 CD200R1L CD300E CD300LB CD300LG CD34 CD36 CD38 CD3D CD3G CD40 CD5 CD52 CD53 CD68 CD70 CD79A CD80 CD93 CD99 CDA CDC14B CDC14C CDC25B CDC42EP3 CDC42EP5 CDH10 CDH11 CDH12 CDH13 CDH16 CDH17 CDH2 CDH9 CDHR1 CDK14 CDK15 CDK5R2 CDKL4 CDKN1C CDKN2A CDKN2B CDX2 CDX4 CEACAM20 CEACAM21 CEACAM5 CEACAM6 CEACAM8 CELA3B CEMIP CEND1 CENPS-CORT CENPVL2 CEP295NL CER1 CERS6 CES1 CFAP184 CFAP74 CFAP92 CFAP95 CFC1 CFD CGA CGAS CGREF1 CH25H CHI3L2 CHIA CHODL CHP2 CHRM1 CHRM4 CHST2 CHST5 CHST8 CHST9 CHSY3 CIDEC CIMAP1D CKMT1B CLCF1 CLDN1 CLDN11 CLDN16 CLDN19 CLDN24 CLEC19A CLEC1A CLEC2L CLEC4C CLEC4D CLEC4G CLEC7A CLEC9A CLIC2 CLIC3 CLMP CLPSL1 CLSTN2 CLVS2 CLXN CLYBL CMKLR2 CMYA5 CNGA1 CNGA4 CNGB1 CNIH3 CNMD CNR1 CNR2 CNTNAP3C CNTRL COCH COL11A1 COL12A1 COL15A1 COL16A1 COL18A1 COL1A1 COL1A2 COL22A1 COL23A1 COL28A1 COL2A1 COL3A1 COL4A1 COL4A2 COL4A4 COL4A5 COL4A6 COL5A1 COL5A2 COL6A3 COL7A1 COL8A1 COLEC10 COLEC12 COMP COMTD1 COPZ2 CORO1A COX6B2 COX7B2 COX8C CPA6 CPE CPED1 CPHXL CPLX1 CPLX2 CPQ CPZ CR1L CRIP1 CRLF2 CROT CRYAA CRYBA4 CRYBG3 CRYGB CRYGC CRYGD CSAD CSAG1 CSF2RA CSMD1 CSMD3 CSNK1A1L CST1 CST2 CST4 CST5 CT55 CT83 CTAGE1 CTBS CTLA4 CTSE CTSV CUBN CUZD1 CXCL1 CXCL11 CXCL12 CXCL2 CXCL3 CXCL6 CXCR2 CXCR4 CYBB CYP1A1 CYP26A1 CYP26B1 CYP26C1 CYP27A1 CYP2B6 CYP2E1 CYP2F1 CYP2J2 CYP2S1 CYP4F12 CYSLTR1 CYSLTR2 CYYR1 DAB1 DACT1 DAPL1 DCAF4 DCAF4L1 DCAF4L2 DCDC2 DCN DCT DCX DDAH1 DDR2 DDX39A DDX4 DDX43 DDX53 DDX60 DEFB123 DEFB124 DEFB126 DEPP1 DEPTOR DGKB DHRS2 DHRS9 DIO3 DIPK2B DIRAS3 DISC1 DKK1 DKK2 DKK4 DLG2 DLGAP3 DLK1 DLK2 DLL3 DLX3 DLX4 DLX5 DLX6 DMBT1 DMBX1 DMRT3 DMRTA1 DMRTB1 DMRTC2 DNAH3 DNAH5 DNAH6 DNAJC22 DNAJC5G DNAJC6 DNM1 DNM3 DNMT3L DNTT DOCK10 DOCK8 DOK7 DPEP1 DPEP2 DPEP3 DPF1 DPF3 DPP4 DPPA2 DPPA3 DPPA5 DPRX DPYD DPYS DPYSL5 DRC11L DRC5 DRD4 DRGX DSCAM DSG1 DSG3 DTNA DUSP4 DUSP5 DUSP6 DUSP8 DUXA DUXB DYDC1 DYNLT5 EBF1 EBF3 EBI3 ECHDC2 ECM1 ECSCR EDIL3 EDN1 EDN3 EDNRA EDNRB EEPD1 EFCAB7 EFCC1 EFEMP1 EFEMP2 EFHD1 EFHD2 EFR3B EGF EGFL6 EGR1 EGR3 EID3 EIF2S3B EIF4EBP3 ELAVL3 ELF3 ELFN1 ELK3 ELL2 ELN EN1 ENC1 ENDOG ENPP3 ENPP4 ENPP5 ENTHD1 ENTREP1 ENTREP2 EOGT EOMES EPB41L3 EPHA2 EPHA4 EPHA6 EPHB3 EPSTI1 ERAP1 ERBB4 ERICH5 ERMN ERVMER34-1 ERVV-2 ERVW-1 ESAM ESM1 ESPN ESPNL ESR2 ETDC ETNPPL ETV1 ETV3L ETV5 EVPL EXOC1L EXOC3L4 EXT1 EYA4 EZHIP F10 F12 F13A1 F13B F2 FA2H FABP2 FABP3 FABP5 FAIM2 FAM110C FAM110D FAM111A FAM114A1 FAM124B FAM131C FAM133A FAM13C FAM151A FAM174B FAM184A FAM228A FAM47A FAM47C FAM78A FAM78B FAM81A FAM9B FAM9C FAR2 FAS FAT3 FBLIM1 FBLN2 FBN1 FBN2 FBP1 FBRSL1 FBXL16 FBXO36 FBXO47 FCER2 FCGBP FCMR FDX2 FER1L6 FETUB FEZF1 FEZF2 FGD3 FGF10 FGF17 FGF4 FGF7 FGL1 FGL2 FIBCD1 FIBIN FIGLA FILIP1 FILIP1L FKBP10 FLI1 FLRT2 FLRT3 FLT1 FLT3LG FMO5 FMR1NB FN1 FN3K FNDC10 FOLR3 FOS FOSB FOSL2 FOXA1 FOXA2 FOXE3 FOXF2 FOXH1 FOXI2 FOXI3 FOXJ1 FOXL1 FOXL2NB FOXN1 FOXO6 FOXP3 FOXQ1 FOXR1 FOXR2 FPGT-TNNI3K FRAT2 FREM1 FRG2 FRMPD3 FRRS1 FSHR FST FSTL1 FTH1 FTHL17 FTMT FUT3 FUT9 FXYD2 FXYD3 FXYD4 FXYD5 FXYD7 FZD1 FZD10 FZD2 FZD4 FZD7 G6PC2 GABARAP GABRB1 GABRD GABRG1 GABRQ GAD1 GAD2 GADD45GIP1 GADL1 GAGE2B GALNT1 GALNT4 GALNT6 GALR1 GARIN1A GARIN1B GARIN5A GASK1B GATA2 GATA4 GATA5 GATA6 GATM GBA3 GBP4 GBP6 GC GCM1 GCM2 GCNT4 GDF10 GDF11 GDF3 GDNF GDPD1 GDPD2 GDPD4 GDPD5 GET4 GFY GGT5 GGT6 GHR GIMAP4 GIP GJA10 GJA4 GJA5 GJB2 GJB3 GLI1 GLIPR1 GLIPR1L1 GLOD5 GLYATL2 GMCL2 GNA14 GNG12 GNGT2 GOLGA6A GOLGA6C GOLGA7B GOLT1A GPAT2 GPC4 GPC6 GPNMB GPR12 GPR176 GPR26 GPR32 GPR37 GPR39 GPR4 GPR50 GPR78 GPR83 GPR85 GPR87 GPRIN3 GPX2 GPX6 GRAMD1B GREB1 GREM1 GRIA2 GRIA3 GRID1 GRID2 GRIK2 GRIN2A GRIN2D GRM1 GRM2 GRM4 GRM5 GRM6 GRM7 GRM8 GSC GSC2 GSN GSTA3 GSTM4 GSX2 GUCA1A GUCA2A GUCY1A1 GUCY1A2 GUCY2F GULP1 GXYLT2 GYPB GYPE H1-6 H2AC1 H2AC17 H2BC1 H2BW1 H2BW2 H3-5 H3C12 H3Y1 HAS1 HAVCR1 HBA1 HBA2 HCAR2 HCCS HCK HCLS1 HCN2 HDGFL1 HECW1 HELT HEPACAM2 HES2 HES3 HES5 HEY2 HGF HHIP HHLA2 HIC1 HJV HK3 HKDC1 HLA-DQA1 HLA-DQB1 HLA-DQB2 HLA-F HLX HMCN1 HMGN5 HMX1 HNF1B HNF4A HOATZ HOMEZ HOPX HORMAD1 HOXA1 HOXA10 HOXA11 HOXA2 HOXA3 HOXA5 HOXA7 HOXA9 HOXB1 HOXB2 HOXB3 HOXB4 HOXB5 HOXB6 HOXB8 HOXB9 HOXC10 HOXC4 HOXC5 HOXC6 HOXC8 HOXC9 HOXD10 HOXD13 HOXD8 HP HPGDS HPSE2 HPX HR HRG HRH3 HRK HS3ST3A1 HS3ST4 HS3ST6 HSBP1L1 HSD17B6 HSD3B1 HSD3B2 HSPB1 HSPB3 HSPB6 HSPB8 HSPG2 HTR1B HTR1D HTR2A HTR6 HTR7 HYAL4 ICA1L ICAM2 ICAM3 ID3 IER3 IFI16 IFI44L IFIH1 IFIT2 IFITM1 IFITM5 IGFBP4 IGFBP5 IGFBP6 IGFBP7 IGFL3 IGSF1 IGSF21 IGSF5 IHH IKZF4 IL13RA1 IL13RA2 IL17B IL17RD IL18R1 IL1A IL1RAP IL20RA IL24 IL33R IL40 IL6R IL9R ILRUN INA INHBA INHBB INHBE INPP4B INSC INSM1 INSYN2B IQCF1 IRGC IRX2 IRX5 ISL2 ISLR2 ISOC2 ISX ITGA11 ITGA2 ITGA3 ITGA4 ITGA5 ITGA8 ITGA9 ITGAL ITGAM ITGAV ITGB1 ITGB6 ITPKA ITPRID1 ITPRID2 IVNS1ABP IZUMO2 JADE2 JAKMIP1 JPH2 KASH5 KBTBD13 KCNA3 KCNA4 KCNC2 KCNC3 KCND2 KCNE1 KCNG2 KCNG3 KCNH2 KCNH4 KCNH8 KCNJ10 KCNJ16 KCNJ2 KCNJ3 KCNN1 KCNQ5 KCNT2 KCTD16 KCTD19 KDM4E KDM5D KEL KHDC1L KHDC3L KHDRBS2 KIAA1210 KIAA1755 KIF17 KIF26B KIRREL2 KIT KITLG KLC3 KLF1 KLF17 KLF18 KLF2 KLF4 KLF5 KLHDC1 KLHDC7A KLHL30 KLHL34 KLHL4 KLHL6 KLK10 KLK13 KLK2 KLK4 KLK7 KLK8 KLKB1 KLRG2 KNG1 KRABD1 KRT23 KRT7 KRT9 KRTAP5-1 KYNU L3MBTL4 LAIR2 LAMA1 LAMA4 LAMB1 LAMB3 LAMP3 LAMP5 LANCL3 LAPTM5 LAX1 LCK LCN15 LCN2 LDHD LDLRAD1 LDLRAD4 LDOC1 LEFTY1 LEKR1 LEP LEPR LEUTX LGALS13 LGALS14 LGALS16 LGALS2 LGR5 LHFPL2 LHFPL5 LHFPL6 LHX1 LHX2 LHX3 LHX5 LIAT1 LIFR LILRB4 LILRB5 LIM2 LIN7A LINGO1 LINGO2 LIPA LIPH LIPJ LITAF LITAFD LIX1 LKAAEAR1 LMNTD1 LMO1 LMO7 LMX1A LOC100533997 LOX LOXL1 LOXL3 LOXL4 LPAR5 LPCAT2 LPL LPP LRATD1 LRFN1 LRIG3 LRIT2 LRRC15 LRRC25 LRRC8B LRRK2 LRRTM1 LRTM1 LRTM2 LTBP2 LUM LURAP1L LUZP2 LUZP4 LY6H LY6L LYPD3 LYPD5 LYPD6 LYPD6B LYZ MAB21L1 MAB21L2 MAB21L4 MACC1 MACROH2A1 MADCAM1 MAEL MAFA MAFF MAGEA10 MAGEA11 MAGEA3 MAGEA4 MAGEA6 MAGEA8 MAGEB1 MAGEB16 MAGEB17 MAGEB2 MAGEB6 MAGEC1 MAGEC2 MAGED4 MAGED4B MAGI2 MAL MAMDC2 MAML3 MAMSTR MAN1A1 MAN1C1 MANEA MAP1A MAP7D2 MAPK8IP2 MARCHF11 MARCHF4 MARCHF8 MAS1 MASP1 MATK MATN3 MB MBD3L2 MBD3L2B MBD3L3 MBNL1 MBNL2 MBP MCC MCEMP1 MCF2L2 MCIDAS MDFIC MDP1 MED15 MEF2C MEFV MEGF6 MEIG1 MEIKIN MEIOB MEIOSIN MEIS1 MEIS3 MELTF MEPE METTL21C MGLL MGST2 MILR1 MISO1 MISP MLLT3 MLN MLST8 MLXIP MMD MMD2 MME MMP12 MMP13 MMP16 MMP19 MMP2 MMP23B MMP24OS MMP9 MNX1 MOG MOGAT2 MOGAT3 MPC1L MPHOSPH8 MPPED1 MPV17L MPZ MPZL3 MRC1 MRC2 MRGPRX3 MRLN MROH5 MRS2 MS4A1 MS4A12 MS4A14 MS4A15 MS4A7 MS4A8 MSC MSLN MSMB MSRB3 MT1A MT1E MT1F MT1G MT1H MT1HL1 MT1M MT1X MT2A MT3 MTHFS MTNR1A MTTP MUC1 MUC15 MUC20 MUC3A MUC4 MUC5AC MUC5B MUC6 MX1 MXI1 MYB MYBL2 MYBPC3 MYCT1 MYEOV MYH11 MYH13 MYH2 MYH7 MYH7B MYL10 MYL11 MYL4 MYL7 MYMX MYO1G MYOCD MYOCOS MYOF MYORG MYRIP MYT1 MYT1L NAB1 NACAD NALF1 NANOGNB NAV3 NBEA NBPF15 NCAM1 NCAM2 NCF1 NCKAP1L NCOR2 NDNF NDUFAB1 NDUFB7 NDUFS7 NDUFV1 NEBL NECTIN3 NECTIN4 NEDD4 NEFH NEGR1 NEK5 NETO1 NEURL1 NEUROG1 NEUROG2 NEUROG3 NFAM1 NFASC NFE2 NFIX NFKB2 NGEF NGF NHERF2 NHLH1 NID2 NKAIN3 NKAPL NKG7 NKX2-4 NKX2-6 NKX6-2 NKX6-3 NLGN4Y NLRC5 NMB NME2 NMI NMUR1 NOBOX NOG NOS3 NOX4 NPAP1 NPBWR2 NPHS1 NPIPB2 NPNT NPPB NPR1 NPR2 NPSR1 NR0B1 NR2E1 NR2F1 NR3C1 NR4A2 NR5A1 NRIP1 NRK NRROS NRSN1 NRSN2 NRXN2 NSDHL NT5E NTF3 NTRK1 NTRK3 NTS NTSR2 NUAK1 NUAK2 NUPR1 NUPR2 NUTM1 NUTM2D NUTM2F NWD1 NXNL2 NYX OAF OAS1 OCIAD2 OCLN ODAPH OGFRL1 OIT3 OLAH OLIG3 OLR1 ONECUT1 ONECUT3 OOEP OPCML OR10A2 OR10D3 OR10G3 OR13F1 OR1A1 OR1E2 OR2A1 OR2A7 OR2B2 OR2B6 OR2M3 OR2T4 OR2T6 OR3A3 OR51B4 OR52A1 OR52E4 OR52E5 OR52N5 OR5B12 OR5P2 OR5P3 OR7D2 OSR1 OTUD6A OTX1 OVCH2 OXT OXTR P2RY1 P3H2 P4HA3 PABPC1L2A PABPC3 PACSIN1 PADI2 PADI3 PADI6 PAG1 PAGE2 PAGE2B PAGE5 PALLD PALM3 PALMD PAM PARVG PASD1 PATE1 PATE2 PATE3 PAX5 PAX8 PAX9 PBX4 PCBD1 PCDH10 PCDH11Y PCDH19 PCDH7 PCDH8 PCDHA12 PCDHAC1 PCDHAC2 PCDHB8 PCDHGA2 PCDHGA6 PCDHGC3 PCP4L1 PCSK1 PCSK1N PCSK5 PDCL2 PDE10A PDE3B PDE4A PDE6A PDE7B PDF PDGFB PDGFD PDGFRB PDHA1 PDK4 PDLIM3 PDZK1 PEAK1 PEAR1 PEBP4 PFN3 PGAP1 PGM5 PHACTR2 PHACTR3 PHC2 PHF24 PHKA1 PHLDA2 PHLDB2 PIANP PICALM PID1 PIEZO2 PIK3AP1 PIK3CG PIK3R1 PIK3R5 PIK3R6 PINK1 PINLYP PIP5K1B PITX1 PIWIL2 PIWIL3 PKD1L1 PKD2L1 PKHD1L1 PLA1A PLA2G10 PLA2G2A PLA2G4A PLA2G4F PLAAT2 PLAGL1 PLBD1 PLCD4 PLCL1 PLCXD3 PLD6 PLEK PLEKHA6 PLEKHG1 PLEKHG3 PLEKHH2 PLK2 PLK5 PLS1 PLXNA2 PNCK PNLDC1 PNMA2 PNMA5 PNMA6F POLR2F POSTN POTEC POTEE POTEF POTEG POTEI POU3F2 PPARGC1B PPDPF PPEF2 PPFIA4 PPFIBP1 PPFIBP2 PPIAL4C PPM1N PPP1R14A PPP1R14D PPP1R1B PPP1R2B PPP1R2C PPP3CA PPP4R3C PPP4R4 PQBP1 PRAC1 PRAME PRAMEF1 PRAMEF10 PRAMEF11 PRAMEF12 PRAMEF14 PRAMEF15 PRAMEF19 PRAMEF2 PRAMEF20 PRAMEF27 PRAMEF33 PRAMEF4 PRAMEF5 PRAMEF6 PRAMEF7 PRAMEF8 PRAMEF9 PRDM5 PRELID2 PRELP PRIMA1 PRKAA2 PRLHR PRMT8 PROC PRODH PROM2 PROP1 PRR13 PRR15 PRR19 PRR20G PRR22 PRR23A PRR23B PRR23C PRR23E PRR29 PRR35 PRR9 PRRT1B PRRX1 PRRX2 PRSS1 PRSS12 PRSS2 PRSS21 PRSS23 PRSS41 PSG1 PSG11 PSG6 PSG7 PSORS1C2 PSRC1 PSTPIP2 PTCH1 PTCH2 PTCHD1 PTCHD3 PTCHD4 PTCRA PTGER3 PTGER4 PTGS2 PTH1R PTMS PTPN13 PTPN5 PTPRC PTPRD PTPRE PTPRG PTPRM PTPRU PTPRZ1 PURG PWWP3B PYGB PYY RAB15 RAB17 RAB31 RAB3A RAB40B RAB5IF RAD51 RAP2A RAPGEF3 RAPGEF5 RASA2 RASAL3 RASD1 RASGEF1A RASGRF1 RASGRF2 RASL10A RASL11A RASL11B RASL12 RASSF6 RAX RBBP8NL RBFOX3 RBM24 RBMS3 RBMXL3 RCAN2 REC8 REDIC1 REEP1 REEP6 REM1 REM2 RENBP RERGL RESP18 RFPL2 RFPL4A RFPL4AL1 RFPL4B RFX4 RGCC RGS1 RGS10 RGS17 RGS18 RGS5 RGS6 RGS8 RHBDL3 RHO RHOBTB3 RHOD RHOV RHOXF1 RHOXF2 RHOXF2B RIC1 RIMS1 RIPOR2 RIPPLY3 ROBO4 ROR1 RORA RORB RRAD RSPH10B RSPO1 RTBDN RTL1 RTL8A RTN4RL2 RTP3 RUNX2 RXRG RYR1 S100A14 S100A16 S100A4 S100A6 S100B S100P S100Z S1PR1 S1PR3 SAA1 SAMD11 SAMD3 SAMD4A SAMD9 SAMHD1 SAMSN1 SBK2 SCARA3 SCARA5 SCARF1 SCD5 SCEL SCGB1D1 SCGB1D2 SCGB2A1 SCGB3A2 SCN3A SCNN1A SCNN1B SCNN1G SCRT1 SCT SCUBE2 SDS SECTM1 SELPLG SEMA3A SEMA5A SEMA6D SEMA7A SEMG1 SEPTIN12 SEPTIN14 SERHL2 SETD1B SETD7 SF3A2 SFTPD SGCD SGCG SGPP1 SH2B2 SH2D4A SH3RF3 SHC3 SHD SHE SHF SHH SHISA4 SHISA7 SHISA9 SHOC1 SHOX SHOX2 SIAH2 SIAH3 SIDT2 SIGLEC11 SIGLEC14 SIGLEC15 SIX2 SIX3 SIX6 SKAP2 SKOR1 SKOR2 SLA SLAMF1 SLC12A3 SLC16A10 SLC16A6 SLC17A7 SLC17A9 SLC1A1 SLC22A11 SLC22A17 SLC22A3 SLC22A31 SLC25A16 SLC25A24 SLC25A31 SLC25A35 SLC25A44 SLC26A2 SLC27A6 SLC28A1 SLC28A3 SLC2A12 SLC2A14 SLC2A2 SLC2A3 SLC2A7 SLC30A10 SLC30A2 SLC30A4 SLC30A8 SLC32A1 SLC34A1 SLC35F3 SLC35G3 SLC35G5 SLC36A2 SLC38A4 SLC38A5 SLC39A4 SLC40A1 SLC46A3 SLC4A1 SLC4A4 SLC52A1 SLC5A1 SLC5A4 SLC5A5 SLC5A9 SLC60A2 SLC66A2 SLC6A11 SLC6A15 SLC6A19 SLC6A3 SLC6A5 SLC7A14 SLC8A2 SLC8A3 SLC8B1 SLC9A4 SLC9A5 SLC9A9 SLC9C2 SLCO1B3 SLCO1C1 SLCO2A1 SLCO4C1 SLFN5 SLIT2 SLIT3 SLITRK2 SLITRK6 SLPI SMAD6 SMARCA2 SMARCD3 SMIM10L2A SMIM24 SMIM41 SMOC1 SMYD1 SNAI2 SNAP25 SNTG1 SOBP SOCS3 SOHLH2 SORBS2 SOST SOWAHA SOX1 SOX14 SOX15 SOX17 SOX18 SOX21 SP2 SP5 SP7 SP8 SP9 SPAAR SPAG6 SPATA16 SPATA31A1 SPATA31E1 SPATS2L SPDYC SPEM2 SPEM3 SPHK1 SPIC SPINK2 SPINK5 SPINK6 SPMAP1 SPMAP2 SPMIP11 SPMIP9 SPOCK3 SPRED1 SPRR1B SPRR2D SPRR2E SPRR3 SPRY2 SPRY4 SPTB SPZ1 SRCIN1 SRD5A2 SREBF1 SRMS SST SSU72 SSX1 SSX3 SSX5 ST3GAL5 ST6GALNAC2 ST8SIA4 STAB1 STAC STAMBPL1 STAT4 STC1 STEAP1 STEAP2 STK31 STMN4 STOM STON2 STRA8 STRC SUCNR1 SULT4A1 SUN2 SUN3 SUSD2 SV2C SYBU SYCE1 SYCP2 SYCP3 SYK SYNC SYNE3 SYNGR4 SYP SYPL2 SYT16 SYT2 SYT5 SYT7 SYTL2 SYTL4 SYTL5 TACR1 TACR3 TACSTD2 TAF13 TAF7L TAFA1 TAFA4 TAGAP TAGLN TAL2 TAS2R4 TBC1D19 TBC1D9 TBCD TBL1Y TBPL2 TBX15 TBX4 TBX5 TBXA2R TBXT TCAF1 TCF7 TCIM TCL1A TCL1B TCP10L TDRD1 TDRD10 TDRD12 TDRD7 TEAD1 TEK TENM2 TERB1 TESPA1 TEX11 TEX12 TEX13A TEX13B TEX13C TEX13D TEX19 TEX35 TEX50 TF TFAP2A TFAP2B TFAP2C TFAP2D TFCP2L1 TFEC TFF1 TFF3 TFR2 TGFA TGFBR2 TGFBR3L THBD THBS1 THY1 TIE1 TINAGL1 TINCR TIPE3 TJP3 TKTL1 TKTL2 TLCD4 TLDC2 TLE2 TLE7 TLL1 TLR3 TLR5 TLR6 TLR7 TLR8 TLX1 TLX2 TM4SF18 TMC3 TMC5 TMEM100 TMEM123 TMEM132B TMEM132D TMEM132E TMEM151B TMEM154 TMEM160 TMEM176A TMEM176B TMEM179 TMEM207 TMEM229B TMEM232 TMEM236 TMEM255B TMEM271 TMEM278 TMEM31 TMEM45A TMEM47 TMEM59L TMEM88 TMEM89 TMEM92 TMPRSS15 TMPRSS4 TMPRSS9 TMSB15B TMTC3 TNC TNFAIP2 TNFRSF10A TNFRSF10B TNFRSF10C TNFRSF10D TNFRSF11B TNFRSF13B TNFRSF17 TNFRSF21 TNFRSF8 TNFRSF9 TNFSF14 TNFSF9 TNIK TNNC1 TNNC2 TNNT2 TNP1 TNS2 TOP1MT TOPAZ1 TOR4A TOX2 TP53INP2 TP73 TPBGL TPH2 TPK1 TPRX1 TPTE2 TRAF5 TRDN TRH TRIM14 TRIM26 TRIM29 TRIM31 TRIM34 TRIM38 TRIM43 TRIM43B TRIM48 TRIM49 TRIM49B TRIM49C TRIM51 TRIM58 TRIM60 TRIM64B TRIM67 TRIM9 TRIML1 TSBP1 TSGA10IP TSKS TSPAN12 TSPAN19 TSPAN2 TSPAN7 TSPAN8 TSR2 TSR3 TTC22 TTC24 TTC29 TTC3 TTC39C TTC6 TTN TTYH1 TUBA3D TUBA3E TUBA4A TUBA4B TUBAL3 TUBB2A TUBB3 TUBB4A TULP2 TWIST2 TXK TXNIP TYROBP U2AF1L4 UAP1L1 UBE2J1 UBE2L5 UBE2NL UBE2U UCMA UCN2 UGT2B15 UHRF2 ULBP1 ULK1 UNC13C UNC5D UNCX UPK1A UPK2 UPP1 UPP2 USF2 USH2A USP3 USP36 USP6 USP9Y UTF1 UTS2R UTY VCAM1 VCX VCX2 VCX3A VCX3B VEGFA VEGFC VENTX VGLL1 VGLL2 VGLL3 VIL1 VIM VLDLR VN1R2 VN1R5 VPREB3 VPS37B VSIG10 VSNL1 VSTM1 VSX1 VSX2 VTCN1 VTN VWA3B VWC2 WDR17 WDR31 WDR86 WDR87 WFDC10A WFDC10B WFDC13 WFDC2 WIPF3 WLS WNT1 WNT10A WNT3A WNT5A WNT6 WNT9A WNT9B XAGE2 YJU2 YY2 ZAN ZBBX ZBED3 ZBTB16 ZDHHC11B ZDHHC2 ZEB1 ZEB2 ZFP57 ZFPM2 ZFY ZHX2 ZIC2 ZIC5 ZNF157 ZNF208 ZNF214 ZNF296 ZNF414 ZNF428 ZNF44 ZNF479 ZNF486 ZNF518B ZNF534 ZNF536 ZNF556 ZNF628 ZNF648 ZNF658 ZNF676 ZNF679 ZNF716 ZNF723 ZNF727 ZNF728 ZNF729 ZNF735 ZNF750 ZNF792 ZNF878 ZNF98 ZSCAN1 ZSCAN4 ZSCAN5B ZSCAN5C ZSWIM6 ZYG11A
